Paper: PMC7997873
Source: Rummagene, which extracts columns of genes from supplementary tables. Genes are given as human symbols even where the study used another organism, and not in the table's order.

Column: 41698_2021_Article_165.nxml--Genomic_alterations
Caption: and HER2 levels from the previous breast and mediastinal biopsies. IHC on Study biopsy #**1**  Comparison of alterations in Study biopsies identified by NGS panel sequencingMicrosatellite statusGene fusionsPIK3CATP53ERRB2CDKN2AMYCBRCA2RB1CCND1FGF4FGF3FGF19RICTORCDK12MTOR
Genes (13): FGF3, CCND1, PIK3CA, MYC, CDKN2A, FGF19, RB1, CDK12, BRCA2, MTOR, FGF4, RICTOR, TP53
